Gene lists read by software from the paper's tables and supplementary files (Rummagene). Names were converted to human gene symbols, whatever the organism studied; row order is not kept.

Genes (9): PGCKA1, RAD21, MYC, NCSTN, WRN, CDC16, MAD2L1BP, MDM4, KLF5
Column: nihms-2138095.nxml-Table_2-Potential_drivers

Paper: PMC12828776
